Source: Rummagene, which extracts columns of genes from supplementary tables. Genes are given as human symbols even where the study used another organism, and not in the table's order.

Genes (7): CEACAM6 MPO MS4A3 HEMGN CRISP3 CEACAM8 MMP8
Column: pone.0161570.s004.xlsx-Ark1-Symbol
Caption: signature [25]. The resulting genes included MPO, CEACAM8, CRISP3, MS4A3, CEACAM6, HEMGN, and MMP8 (**S2 Table**)  Expression profiling of the 7 genes in patients with PMF.Fold changes and false discovery rates (FDR) for the 7 genes in whole blood from patients with PMF compared to controls. FC = false discovery rate; FDR = false discovery rate.(XLSX)  Click here for additional data file

Paper: PMC5007012
